Source: Rummagene, which extracts columns of genes from supplementary tables. Genes are given as human symbols even where the study used another organism, and not in the table's order.

Genes (9): APC, BAP1, CREBBP, FANCM, FAT1, KMT2B, MUTYH, NF2, RICTOR
Column: main.nxml--Gene
Caption: sequencing did not identify any known fusions of genes. Detected variations are reported in **Table E1**  Genetic variations detected through next-generation sequencingBAP1MUTYHRICTORAPCFANCMCREBBPKMT2BNF2FAT1

Paper: PMC10580098
